Paper: PMC5735152
Gene lists read by software from the paper's tables and supplementary files (Rummagene). Names were converted to human gene symbols, whatever the organism studied; row order is not kept.

Column: 41598_2017_17564_MOESM1_ESM.xlsx-Table_S3-Table_S3_Predicted_occurence_of_compound_heterozygotes_of_known_pathogenic_variants
Caption: We acquired estimates of population sizes from various sources (Table **S1**)  Supplemental Tables
Genes (6): COQ6 COQ8A COQ4 PDSS2 COQ8B COQ2

Column: 41598_2017_17564_MOESM1_ESM.xlsx-Table_S4-Table_S4_Predicted_occurance_of_homozygotes_for_all_known_and_predicted_pathogenic_variants; 41598_2017_17564_MOESM1_ESM.xlsx-Table_S5-Table_S5_Predicted_occurance_of_compound_heterozygotes_for_all_known_and_predicted_pathogenic_variants; 41598_2017_Article_17564.nxml--Gene
Caption: We acquired estimates of population sizes from various sources (Table **S1**)  Supplemental Tables
Genes (11): COQ8B COQ3 COQ2 COQ9 PDSS2 COQ4 COQ8A COQ6 COQ5 PDSS1 COQ7
